Paper: PMC3459128
Gene lists read by software from the paper's tables and supplementary files (Rummagene). Names were converted to human gene symbols, whatever the organism studied; row order is not kept.

Column: 586_2012_Article_2443.nxml--Gene; 586_2012_Article_2443.nxml--Healthy_animals
Caption: same type of analysis was done for the discs of healthy, non-experimental animals (Table **5**)  Healthy control animals—relative gene expression data (normalized to β-actin)GeneCOL1A2COL2A1COL10A1ACANIL1βPRG4
Genes (5): ACAN, COL10A1, COL1A2, COL2A1, PRG4
